Source: Rummagene, which extracts columns of genes from supplementary tables. Genes are given as human symbols even where the study used another organism, and not in the table's order.

Genes (23): CXCL6 CCL8 AURKA UNC13A OSGIN1 SACK1D COQ8A ZACN TRIM16 HMMR ACSBG1 YOD1 KIF20A SGPP2 PIF1 EDNRB GJA1 ZNF746 FBLN5 GCLM DLGAP5 PILRB RAB43
Column: jciinsight-7-156802-s105.xlsx-GO_MF-Genes
Caption: Supplemental table 4

Paper: PMC9675438
